Paper: PMC2847390
Gene lists read by software from the paper's tables and supplementary files (Rummagene). Names were converted to human gene symbols, whatever the organism studied; row order is not kept.

Column: v1.xml-Table_1-Gene_symbol
Genes (12): LGALS1, CFL1, CLU, HP, TNC, APOA1, ARF5, CP, C4B, FN1, SOD3, CAV1

Column: v1.xml-Table_2-Gene_symbol
Genes (40): ARF5, APOA1, CP, F2, SERPINA3, DSTN, PPIA, EMILIN1, C4B, HPX, HSP90AB1, CSRP1, AZGP1, AFM, CAV1, CLU, AHSG, LGALS1, LRG1, HSPG2, TGFBI, ITIH4, VCL, CNTRL, SOD3, ARF1, TAGLN, CFB, MCAM, ACTR1A, LAMA4, A1BG, CFL1, FN1, GSN, CALU, FBLN1, TF, A2M, HSPA5
